Paper: PMC9952596
Gene lists read by software from the paper's tables and supplementary files (Rummagene). Names were converted to human gene symbols, whatever the organism studied; row order is not kept.

Column: bioengineering-10-00217.nxml--Neurological_Level
Caption: of TIRR Memorial Hermann Hospital (Houston, TX, USA). Their clinical characteristics are summarized in **Table 1**  SCI subject informationC6C5C3C8C2C4
Genes (5): C2, C3, C4A, C5, C6
